Gene lists read by software from the paper's tables and supplementary files (Rummagene). Names were converted to human gene symbols, whatever the organism studied; row order is not kept.

Genes (15): ACSL1, ACSS1, CD36, CYP27A1, FABP1, FFAR2, GAPDH, HMGCR, LDLR, LIPE, PNPLA2, SCD, SREBF1, SREBF2, UCP3
Column: 12944_2016_Article_289.nxml--Antibody_description
Caption: kit (Pierce, Rockford, IL, USA). 48 μg of liver protein was then loaded onto **1**  Antibodies used in our experimentACSL1ACSS1SCD1PPARγSREBP1HSLP-HSLATGLCPT1αUCP3GPR43PKASREBP2HMGCRCYP27A1LXRLDLRC/EBPβFABP1CD36GAPDHβ-actin

Paper: PMC4957328
